Paper: PMC2792360
Source: Rummagene, which extracts columns of genes from supplementary tables. Genes are given as human symbols even where the study used another organism, and not in the table's order.

Column: 12195_2009_Article_90.nxml--Protein_symbol
Caption: Representative 2-D gel images of protein samples taken from MSCs after chemical (5 ng/mL TGF-β**1**)  Proteins identified by proteomic analysisEF2FINCBGH3SERCCNN3CALRAK1C1TPM1ARP3NQO1ACTG
Genes (7): FN1, CNN3, NQO1, EEF2, CALR, TPM1, ACTG1
